Paper: PMC8483840
Gene lists read by software from the paper's tables and supplementary files (Rummagene). Names were converted to human gene symbols, whatever the organism studied; row order is not kept.

Column: medi-100-e27117.nxml--Gene_symbol
Caption: the highest degree scores were regarded as the hub genes by applying the Cytoscape (v**3**)  Top 10 hub genes with higher degree of connectivityFOXM1AURKACCNA2CDKN3MKI67EZH2CDC6CDK1CCNB1TOP2A
Genes (10): CCNA2 CCNB1 EZH2 MKI67 TOP2A AURKA CDC6 CDKN3 CDK1 FOXM1
